Paper: PMC4324507
Source: Rummagene, which extracts columns of genes from supplementary tables. Genes are given as human symbols even where the study used another organism, and not in the table's order.

Column: v1.xml-TABLE_2-Characteristic
Genes (8): TP53 MAP2K1 BRAF NRAS PIK3CA CTNNB1 PTEN KRAS
